Paper: PMC11415454
Gene lists read by software from the paper's tables and supplementary files (Rummagene). Names were converted to human gene symbols, whatever the organism studied; row order is not kept.

Column: 12035_2024_Article_4042.nxml-Table_2-Gene
Genes (9): GAPDH, IGF2BP1, MBD3, NUDT21, TRMT112, TRMT6, XRN1, YTHDC2, ZC3H13

Column: 12035_2024_4042_MOESM1_ESM.docx-0-Gene
Genes (74): ALKBH1, ALKBH3, ALKBH5, ALYREF, CBLL1, CPSF6, DNMT1, DNMT3A, DNMT3B, EIF3A, EIF3B, EIF3H, FMR1, FTO, HNRNPA2B1, HNRNPC, IGF2BP1, IGF2BP2, IGF2BP3, LRPPRC, MBD1, MBD2, MBD3, MBD4, MECP2, METTL14, METTL16, METTL3, NEIL1, NOP2, NSUN2, NSUN3, NSUN4, NSUN5, NSUN6, NSUN7, NTHL1, NUDT21, NXF1, PCIF1, PRRC2A, RBM15, RBM15B, RBMX, SETD2, SMUG1, SRSF10, SRSF3, TDG, TET1, TET2, TET3, TRDMT1, TRMT10C, TRMT112, TRMT6, TRMT61A, TRMT61B, UHRF1, UHRF2, UNG, VIRMA, WTAP, XRN1, YBX1, YTHDC1, YTHDC2, YTHDF1, YTHDF2, YTHDF3, ZBTB33, ZBTB4, ZC3H13, ZCCHC4
